Source: Rummagene, which extracts columns of genes from supplementary tables. Genes are given as human symbols even where the study used another organism, and not in the table's order.

Genes (8): CCL2 CCL5 CXCL1 CXCL10 ICAM1 IL1RN IL6 MIF
Column: 41467_2022_33458_MOESM4_ESM.xlsx-Fig_S8C-Unnamed_1

Paper: PMC9568595
